Paper: PMC10073657
Source: Rummagene, which extracts columns of genes from supplementary tables. Genes are given as human symbols even where the study used another organism, and not in the table's order.

Column: Table_1.xlsx-Sheet1-SAC3D1
Caption: reviewing public databases and literature, we collected a total of 727 centrosome-related genes ( **Supplementary Table 1**)  Click here for additional data file
Genes (722): BIRC5, CRYAB, BLOC1S2, HAUS8, MZT2A, EXOSC9, CEP170, PSMC5, DIAPH3, TP53, PRKCI, IFT80, ANKRD26, DLGAP5, RB1, RAB11FIP4, CTNND1, TUBA1A, HDAC1, MOB1A, TTC8, GRB2, EVI5, CDKN2C, EPB41, NME7, CEP72, MIB1, RAD51, TUBB3, TUBGCP2, ROCK1, PSEN1, ORC4, SYK, BRSK1, TTBK2, GSK3B, CAB39L, KIF2A, TIAM1, MOB1B, CEP43, TRIOBP, BRAF, ALS2, DNM2, HTT, KITLG, CDC20, VCL, STAT3, DNAH3, HAUS5, PLAAT4, PTEN, GPSM2, IKBKG, CCDC110, STK38L, TRIP11, CTBP1, PCM1, RASSF5, CRNKL1, PDE4DIP, PDCD2, ERC1, PAK2, HERC2, NEK9, ORC3, NIN, MAP2K1, SCLT1, LMNA, UBXN6, CNTRL, GEN1, PAFAH1B1, CCND3, CEP89, FZR1, BRCA2, NUF2, COPS6, RGCC, HSP90AA1, CFAP53, CCDC85B, AHI1, KATNA1, PLEKHG6, ALMS1, CAMK2G, YPEL2, XRCC1, SPDL1, CCDC77, NBN, OGG1, LDLRAP1, AXIN2, ARPC1B, CCHCR1, EIF3A, ESPL1, PPP2R5C, PIN1, DCTN5, CDK5RAP2, PPP2R5A, CPEB1, TBCCD1, IPPK, LIMK2, MAPK10, PGD, ANAPC10, CDC16, DCX, FIGN, GOLGA4, CDK5RAP3, SAR1A, IFT81, GSK3A, CEP44, PSME2, XRCC5, PRKCD, CEP164, IKBKB, CEP250, CSPP1, EWSR1, TUBG2, SAV1, CDK1, HBEGF, PKD2L1, PTK2B, TNKS, NPAT, CEP135, CCDC124, MACROH2A1, IFT74, E2F3, H2AX, FAM161A, EFHC1, TPP2, SPC25, CEP41, CCDC88A, DCAF12, WRN, ARHGEF10, HSPA8, ORC1, POC1A, XRCC2, ARRB2, TRIP10, AZIN1, HMMR, EIF4A2, ST7L, PLD2, CCDC15, PARP1, PLCG1, DCTN2, CETN3, MAP6, DYNC1LI1, KIZ, PARD6G, PTPN13, NHLRC1, TUBG1, BBS4, SSX2IP, RINT1, PTPDC1, PML, DARS2, CAMK2B, FEZ1, IFT88, FANCA, FIGNL1, SLC16A1, LIMK1, MMP14, NPM3, UBE3A, REC8, BTBD8, TEKT2, CTCF, HAP1, MDM2, NEK7, TCP1, CUL1, RUVBL1, GPS1, BBC3, UBE2C, S100B, ZNF365, CCNA2, CCSAP, PSMD4, ROCK2, CDC25A, PCNT, CCND1, C11orf65, ACTR1A, KIF3B, ARL2, PCLAF, FYN, DYNLL2, PLK2, RILPL1, THPO, E2F1, RPS6KB2, CETN1, AKT1, NDEL1, BBS7, CHUK, SPHK1, LZTS2, NDRG1, BBS5, MCRS1, CCNB1, VAC14, AKAP11, YPEL3, RAN, SP1, CBY1, DISC1, TSSK2, ACTR2, LCK, DYNC1H1, ANXA11, MAP4, CEP152, RUNX3, PRKCQ, TSKS, GMNN, CLASP1, RAB8A, LUZP1, RPGR, CSNK2A2, UTP6, PSKH1, SUMO1, MARCKS, FTCD, SCYL1, CEP97, CENPF, CDK5, CCNA1, MAPK14, KIF18A, STX1B, KPNA2, SIRT2, SLF1, CTNNB1, LATS2, MAPKAPK5, DYNC1I2, TUBB4A, CCND2, MTUS2, CBX5, SPAG5, VIM, E2F2, NINL, PLK3, NUMA1, KIF23, HSPA9, STK3, YPEL1, KIFC1, CCDC40, CDC14B, MAEA, MAPK1, KIF18B, PSMD9, STIL, RPGRIP1, CEP120, CETN2, PACSIN3, VDAC3, TSC2, CTCFL, ASPM, RASSF1, CEP83, S1PR5, LTO1, PACSIN1, MAD2L1, SLC35F6, PRKCE, GNAT1, PPP4R2, CDK11B, RANBP1, RPS27, RANBP9, FAM110B, PRKD2, CEP295, RHOC, CEP290, CDCA4, GDI2, SPART, USP32, NAXE, PSMD1, MCM6, IFT20, SSNA1, DCTN1, MYO5A, BGN, LCA5, ECPAS, MAP2, CSNK2A1, CSNK1A1, SASS6, PACSIN2, GNAI1, PLK4, IST1, HAUS2, SOCS1, KIF3A, XPO1, AJUBA, CCNE2, SEPTIN9, COMT, USP33, CDK4, MYH14, GNAI3, LMO4, OFD1, ANAPC1, NTRK1, BRINP3, TNKS2, MAP1B, PIK3R3, RUVBL2, CENPE, CDC25C, PIK3CA, CEP95, PKD2L2, PPP2R5D, MPLKIP, PRKAR2A, HSF1, DYNLRB2, ID1, SNCG, COPS3, PRKD1, KIAA0753, JTB, CAPG, PTK2, MZT1, TRMU, TACC2, H3-3A, CRB3, SAXO6, PCID2, MAPK3, ORC5, RNF19A, MCM3, ARL3, KIF14, CHEK1, PXN, RAP1GAP2, KIF2B, CDKN1A, RHOA, TUBA4A, TTK, GIT1, PEBP1, CLASP2, CCNF, KRIT1, KDM1A, GADD45A, NUP85, FSD1, CDC25B, HUNK, CSNK1E, WDR62, MOB4, CEP78, KIF15, DIXDC1, CCDC34, ATM, NUP160, ARHGEF2, APP, SPAST, CEP57, RIC8A, WASF1, SMURF2, TROAP, CCNB2, CEP68, PPP1R2, DCTN3, HOOK2, PARD6A, ENO2, YPEL5, LRRC45, SNAPC2, IQCB1, COPS4, STAT5A, RITA1, LAMTOR5, CEP85L, PRKD3, COPS2, CIB1, SEPTIN7, DNAJB1, TOPBP1, XRCC3, SIK2, FAM110A, NPM1, MARK4, SPINK7, PPFIA2, CHMP3, HSPA1B, CSNK1D, BRCA1, MYO10, HAUS3, STK38, PRKCZ, CEP70, SPICE1, DYNC1I1, MCM7, DYNLL1, IK, CLIC4, CEP63, MAPK7, SPATC1, CENPA, LRRCC1, GIMAP5, SKP2, SERPINI2, PRC1, MELK, MAPRE1, TUBGCP6, SMC3, CASP3, PAF1, FAM110C, ATR, DYNLT3, PKHD1, CEP128, NEIL1, TBCD, ARHGEF12, APC, PDCD6IP, CEP112, SPHK2, TSG101, ZFYVE26, TERF1, KATNB1, NDC80, CNTLN, PIBF1, SEPTIN12, OLA1, PRKAR2B, ODF2L, CDKN2A, RAB11FIP3, YWHAE, CEP85, RAB6C, TUBA1B, LIG3, DAPK3, CDKN3, PNP, DNAH7, CDC34, KIF11, CEP131, CDK2, XRCC6, PDE7A, PRKACA, PPP1CC, SMAD1, CRMP1, TUBGCP3, MAD1L1, COPS7B, TMUB1, TUBE1, MAP2K2, MKKS, PRKAA1, POC5, MTO1, STK26, NDE1, USP8, GRK5, DUSP23, SGO1, CCDC39, CROCC, PPP4C, FBXW5, TFAM, ZBTB4, GOLGA2, TRIM6, NEK8, NEURL1, PARG, CRABP1, DYNLRB1, TBC1D31, STX8, GIGYF2, GNAI2, KIAA0586, MAPK8, RACK1, DNAAF4, CDK6, NEURL4, TOP2A, CPAP, YWHAG, MCM2, CDC27, PRKDC, PSME1, ORC2, CLIP1, UXT, TACC1, CEP19, BBS1, MEA1, YPEL4, AURKB, HSPA2, CEP350, COPS5, CCNE1, NEK6, PAK6, TSC1, MAPT, AURKC, PIK3R1, USP21, MCM4, LATS1, SMC1A, CKAP5, PIK3R2, ODF2, MBD3, FAM53C, CSNK2A3, SKP1, PPP2R1A, CEP20, TEKT1, TPX2, DTL, MOS, SFI1, MAP1S, MCPH1, PPP1R11, MAP3K11, HDAC8, CHEK2, TBCC, CENPH, AKAP9, CCP110, EIF4EBP1, FGFR1, CDC42, CCNG2, CEP57L1, EPM2A, CEP192, HOOK3, TUBGCP5, TSN, CTTN, CEP76, PLK1, PPP1CA, DYNC1LI2, RABGAP1, CEP104, CDH13, TUBGCP4, IQGAP1, ILK, MAP9, SUN3, DDX11, FNIP1, TOP2B, PROCR, MKNK1, PSMD3, CEP55, COPS7A, TRIM22, POC1B, IFFO2, DONSON, NEK2, PIM1, TYMS, PPP1R14D, PTTG1, SDCCAG8, PPARA, PRKACB, MTUS1, MAP1A, MCM5, UBA52, EFCAB10, AURKA, PKP4, PSMD2, PSEN2, NEDD1, CASP2, ACTR1B, PAK1, CEP162, RPL41, CKAP2, CNTROB, PRKCB, CDC14A, TOPORS, CDR2L, RGS14, TACC3, FANCE, CALM3, IGFBP4, TUBD1, KPNB1, PARP3, PRKN, PRKACG, NEDD9, COPS8, FBXW7, USP2, BARD1, DHX9, PPP1R42
